Paper: PMC13403660
Gene lists read by software from the paper's tables and supplementary files (Rummagene). Names were converted to human gene symbols, whatever the organism studied; row order is not kept.

Column: NIHMS2191164-supplement-2.docx-0-Genomic_variable
Genes (6): ATM, BRCA1, RB1, ZFHX3, KDM6A, FOXA1
